Paper: PMC8130406 (part 1 of 2)
Gene lists read by software from the paper's tables and supplementary files (Rummagene). Names were converted to human gene symbols, whatever the organism studied; row order is not kept.

Column: 12943_2021_1369_MOESM1_ESM.docx-2-Gene_name
Caption: We first examined KDM6A expression in the immortalized human uroepithelial cell line SV-HUC-**1**  Additional file 1: Supplementary Figures and Tables
Genes (59): RAB27B, PSMC3, LAMA3, HCLS1, RACGAP1, SLC8A1, TRIM22, CD164, STMN1, AKR1C1, POLL, SPNS2, BACE2, TFE3, SUMO1, DAP3, MACROH2A2, MAGEA1, RORA, USF1, PDGFD, EZH2, LAMA4, GAPDH, CXCL5, TLE4, ABLIM1, ARHGDIB, SMARCA2, MTSS1, AQP11, SLC1A1, BAMBI, FOXA1, SCARA3, CLMP, CHD7, CAP1, S100A4, HNRNPL, RPS15A, CCN2, ANGPTL4, SGK1, PCDHB12, SOCS2, E2F8, AKR1C3, RPS6KA2, GNAL, KDM6A, MBD4, ELAC2, GIPC1, USF2, ANKRD1, FXR1, LIG4, ERRFI1

Column: 12943_2021_1369_MOESM2_ESM.xlsx-Sheet1-gene_id
Caption: transcriptomes of overexpressed KDM6A and KDM6A-knockdown T24 cells. The overexpression of KDM6A led to **1**  Additional file 2
Genes (1623): DPH1, ALDH3A2, ZNF148, TAF1C, SNX2, CLTA, ZNF581, MAGEA12, PHTF2, CTHRC1, PARD6B, STC2, PTPN2, AP4M1, CAPG, PIMREG, SLC7A6, PRDM15, GRK5, RPL22, GABARAP, KDM6A, CIAPIN1, UBE3B, VPS13A, UBE2G2, GJB3, CHPF2, EPCAM, AP2S1, GLIPR1, VWDE, ZNF800, ANKRD6, TRIML2, FAM171B, RAB39B, TTC23, TNFSF9, PLD3, TMA16, H3-3B, EEF1A1, NXPH4, CHST15, MZT2B, ENPP4, HBEGF, TOX4, S1PR5, TC2N, NSMF, CSNK1E, PICK1, APOBEC3B, ZMYND8, LOC102724560, HMGCS1, HAPLN3, CYP2R1, SCMH1, GNAL, CENPH, DDX39B, EOLA2, GLRX, PDE7A, DOK1, ACYP1, ATF3, MAPKAPK3, CTSL, ERCC1, ZNG1A, PAX6, CDIN1, FURIN, S100A6, UBC, THOC5, MYO9A, IL13RA2, ARL16, PTPN13, SLC41A3, ARMC5, CHEK2, MME, MCTP1, CLASP2, HMGN1, ARHGAP45, SUCLA2, SLC2A10, TXNRD1, SCARB2, PCDHB13, BATF3, LAMA3, AKR1C3, ANK2, ZNF160, DAZAP2, RMND1, ADAM22, DUSP14, SLC2A11, MACROH2A2, MYO1C, SPANXD, SCARA3, KCNK3, RABGAP1L, MICAL3, TSPAN4, MYEOV, OCEL1, RBCK1, AKR1C1, ALDH5A1, LIMA1, MYOF, C1R, POLL, SERPINE1, BPHL, SHANK3, RPL34, CCN1, KBTBD4, GPRASP3, ATP6AP2, R3HCC1L, KANSL1, WNT7A, TRMT2A, GSE1, ARL4A, KAT6A, SMN1, MST1R, SPC24, TGIF2, RAB34, ALG3, GEMIN2, S100A3, SMARCA4, TTC7B, TAF12, SNU13, NHEJ1, ZNF772, SPANXA1, ATP6V0E1, ZNF81, SORL1, ADIPOR1, MACF1, RCC1, SIRT5, ZNF84, SARM1, BRCC3, SDF4, ARFGAP2, SGO1, AP1S1, DHCR7, GPC4, GLE1, HACD3, OSGEPL1, FOSB, LCP1, LIMS1, CCNC, PSIP1, MIA2, LIPA, TLN2, CD164, PCDH1, INHBA, MTIF3, ST7, HK2, BAMBI, DTL, ZYX, PCBP4, ANXA8, HHAT, PRTFDC1, PCCA, POLR1D, TIPARP, F8A3, TMEM25, DEDD, CDCA7L, PCGF5, E2F8, WWTR1, STIM2, NEK6, ITPKB, ARPC4, ZC3H6, RHOBTB1, CEP57L1, EXPH5, VEPH1, MUTYH, DTX3, CKAP2, RRAS2, OSCAR, NRG1, MKNK2, ATP1A1, DNAJB6, VEZT, ADGRG1, ARK2N, LRIG1, SAMD9, PRPS1, ERI2, ADAM8, THBS2, NOL8, OCLN, PITPNM2, NF2, RHOC, CHST3, STPG1, POMK, KLF7, NUMB, INSIG1, STARD3NL, DIP2A, SPHK1, NDUFA10, GABBR2, SPANXB1, PGGHG, CETN3, CNBP, IFI16, FRRS1, EGR1, POLA2, NPY1R, CCDC88C, CSAG3, ANK3, SLC8B1, LIN54, SYMPK, EPB41L2, CALCOCO2, KLF4, BAG6, TMEM39A, ARID4B, DNM1L, OSBPL6, PDE8A, EPRS1, DNAJC27, PMP22, APEX1, COL13A1, TSPO, DCAF13, ATP8A2, PISD, RBPMS2, RGS3, ANGPTL4, AURKAIP1, SOCS2, ELMOD3, MIER1, ARPC2, FBLN1, MELK, CTSS, CCDC18, FXN, MSRB3, PSRC1, MIF4GD, CFAP298, PRDM10, DHX36, EREG, GLT8D2, SLC44A5, TCEAL3, CSRNP1, UQCC1, SEC14L1, SH2D3A, PRMT3, GATA6, ABHD12, DBNDD2, FOXJ3, SERPINB2, STX6, TGFA, HEY1, CAP1, TRIP12, TERF1, CRELD1, ASB8, RNF24, RPL17, ZFP36, CEP70, CDH24, ACY1, PNRC1, FBXO21, ZNF133, GNAI2, REEP2, MBOAT2, PDE4DIP, AGPAT1, GPC1, PGAP2, SIRPB1, BAIAP2, GHDC, FLNB, SIRT1, CDK2AP1, PTPRE, MEMO1, CADM1, LRRC8A, MAP7D3, XPO1, PPIE, EIPR1, MFSD8, CERS2, ETFRF1, MREG, RACGAP1, ESM1, RASEF, KIAA0040, RBM6, ALDH1A3, SLC39A14, PTPN3, CALD1, MSANTD4, TBC1D5, RABGEF1, MFAP2, PPWD1, FILIP1L, STEAP1B, CYB561A3, TACC1, NUP160, PAM, ELF4, EZR, PCGF2, CLMB, GFM2, P2RY6, BTBD2, CYB5B, PTPRJ, ALKBH6, WDR20, TMUB1, SMAD2, ZNF415, ZNF716, PPFIA1, PIGO, ARMCX6, DCAF5, MMRN2, P2RY2, COMMD7, STT3A, CILK1, SYNPO, SLC12A4, FLNA, C2orf15, DYSF, APH1A, SLC1A1, SSH1, CYRIB, FBXO34, RPL23A, METTL23, PJA1, CLTC, SYVN1, RPS14, PRMT1, FANCI, MALL, BTG1, PMEPA1, FNBP1, ACVR1C, CCDC88A, TAF9B, NCK1, ATP13A3, C3, SLC38A2, VCF2, NSMAF, MAP2K6, MADD, C3orf18, TMEM184B, RUSC2, TFPT, OS9, RHOT2, F2RL1, IFIT3, BCL2L2, DENND3, SLK, NUDT4, C1RL, IGSF8, RPS16, HIVEP2, NEDD1, ZDHHC16, VPS13D, NCOR2, AURKA, BTC, BIRC3, TANC2, ZNF114, EIF3L, ATM, MIEF2, NARF, TGFBR2, DDX27, AP4B1, PARPBP, LONRF1, FBF1, PRMT2IP, ZNF345, KIAA1191, TBL1X, ZNF138, TFDP2, JPH1, CEP170, NAA80, CELF1, UCN2, LRFN4, OSBP2, EDN1, FAM110C, PDE5A, WIPI1, CTSB, FN1, DYRK1A, SF3B1, PACSIN3, ZNF185, ABLIM3, FRMD3, SMPDL3B, H4C2, TGFBR3L, PITRM1, ULK2, COLGALT1, KISS1, HNRNPM, APCDD1L, RPL28, LDHA, CARNMT1, TRIB2, TRPS1, NAPB, EIF2AK3, SEPTIN11, ATOSB, RAPGEF5, PPIP5K1, TANGO2, CXCL5, TYMP, PSEN1, COX7A2, KHDRBS3, TMEM214, SCP2, MEIS2, FAM111A, PTPRF, TMEM116, IQCJ-SCHIP1, PTPRK, PRSS35, CHMP4A, DHRS7, TCF3, ENOPH1, USP10, KAT8, ARFGEF3, ATE1, ZNF189, DHDDS, PPP1R15A, LPAR1, ALMS1, SMARCAL1, JMJD8, SELENOF, AFAP1, DNAJC12, IGFN1, PRKACB, MCFD2, TLL2, MYL12B, SLPI, TRAPPC6A, SPINT1, CRACR2B, PATZ1, ALDH6A1, XAGE1B, TGIF1, CPED1, ZNF433, AKAP1, SQLE, GALNT12, DNM2, IER2, VPS45, CSDE1, INF2, GOLT1B, NBPF26, POC1B-GALNT4, H4C15, CSTF1, RRBP1, MAP2K7, PFKFB3, ZNF227, TANK, UBL7, ERAP2, NDST1, SPATS2, INTS9, ZNF687, IKBKG, FAM161A, QKI, NEK3, FAR2, UBB, SDC2, PTBP3, FBXW11, ZNF341, SYPL1, SP140L, SPINT2, ARMC10, SOWAHB, PMS1, MAGEB2, ITPRIP, JUNB, SPTLC2, PGF, MKNK1, REPIN1, RCBTB2, RUSC1, PNPLA3, OTUB1, URGCP, ARHGEF16, SLC9A6, TEX2, SLC9B2, CLK2, ABHD18, MICAL2, ARAP3, MSH5, COCH, SERINC2, COL7A1, ZNF200, KLF6, TLE4, RPL31, BCAT2, RAB40C, MOB3B, ZNF205, UQCRB, ATP5MC1, SQOR, NREP, SLC17A9, RPS6KA5, BHLHE40, EDIL3, RPS6KA3, PIK3CB, ATP2C1, ENOX2, SH3TC1, RGS4, SLC4A3, CALHM5, NDUFS5, PLEKHA1, CTNND1, PCCB, CIRBP, NAA38, COL17A1, TBC1D17, H4C11, POC1A, ALOX5AP, DST, PLEKHM2, PHF3, APPBP2, EIF3E, PPP1R12B, PIK3CG, ADGRL2, ATP6V1C1, CLMP, NPC1, AMZ2, YWHAQ, SPAST, NR4A2, MYRF, FRK, PSMC3, FKBP1A, UBQLN1, ASB9, ARL4C, SETD6, PXYLP1, MT1F, TRIB1, OSBPL2, TCN2, NUP210, WDR1, UVRAG, RPL6, KIAA1217, B9D1, ATXN2, ASPHD1, CMIP, GOLGA4, FAM110A, ZSCAN31, TCF4, PTPN1, SLC43A2, NMNAT2, C9orf72, LACC1, STYK1, TBC1D19, THYN1, HAGH, NT5C3A, FAM24B, ATF5, CDC25C, CNDP2, PMAIP1, RMP64, FGFBP1, FANCB, ACSS1, ZC4H2, LPIN1, IMP4, TMPO, TNS2, BTNL9, DEF8, HNRNPUL1, TBC1D9B, GABARAPL1, SYTL1, TRMT1L, DSN1, SH3D19, CDKN3, ZNF761, PTK2B, ARFGAP1, LMO7, RUBCN, ERI3, SGMS2, NUAK2, MT2A, RAD52, TMEM44, TMEM67, SP110, BRD1, FAM76B, LAS1L, PNPLA6, ARHGDIB, LAMB3, MICU1, ZNF28, CDK6, H4C14, JUND, SIN3B, FADS2, HNRNPC, MGLL, ST6GAL1, KLHL28, FOXN3, WASHC5, VDAC2, SH3RF3, LRRFIP1, PTK2, MARK3, ABCB1, MYBL2, DUSP5, SCARB1, RHBDL2, SYS1, SLCO4A1, EEA1, MAGEA3, DSP, HIPK1, ASXL1, GBP2, CDC45, IST1, NXN, MID1IP1, DPP3, EVA1A, S1PR2, MERTK, ZNF780A, ATG13, CPE, GPRC5A, CYB561, SUPT7L, PHF23, SLC2A1, ATG101, XAGE1A, CCT7, SH2D4A, PINX1, TMEM123, KIF14, NCKIPSD, TSPAN31, MORF4L1, IL31RA, MTHFSD, PXN, FHL1, INAVA, MAL2, FAM111B, OXSM, CD70, ABCA1, MT1E, SPANXA2, CAST, ZFHX4, DPYSL3, EPAS1, IQSEC2, ZSCAN26, PSME3, SLC25A14, DAG1, TMEM71, PCDHGA4, CNOT4, GIPC1, GPANK1, C1orf52, MGRN1, CSAG1, SLC67A1, DSTYK, LIPT1, ZNF211, PLXNA2, TAGLN2, MLST8, METTL18, SSR2, PSG4, ZNF419, PPP1R26, TBC1D31, COX6C, CASP7, AP3M2, LGALS8, SNAP47, ASPH, SCFD2, ROBO1, SENP7, TSEN34, BRCA1, TMSB4X, CROT, PRELID3A, RNF34, ZFX, SEPTIN9, CAMK2D, CC2D2A, RGL1, TMEM170B, SH3YL1, PPARG, TNRC6B, ZNF429, PDCD10, JUP, BLOC1S6, HGD, HEXIM1, KDM2B, NFYC, PHLDB1, ZDHHC3, ZNF143, DPF2, CCL20, AFF1, TCOF1, DHCR24, ZMYM4, PES1, CPVL, S100A4, TMEM63A, PDLIM5, ZNF142, CXXC5, ANAPC11, CCN2, AP4E1, RAN, USP43, AQP11, TMEM175, DTWD1, SEPTIN2, TRIM16, CLCN4, MAPK8IP2, GCNT1, GOLGA2, CMTM8, SUMO1, GOLIM4, TOM1L1, THRB, ZNF320, TBP, IFFO2, JKAMP, TCF7L2, MIB2, TNF, AGL, ENTREP3, SH3BP4, RPA4, NFE2L3, EPS15L1, GTF2IRD1, POMT1, MRPL51, PON2, FANCL, OSER1, SPA17, ZNF790, KIFC3, SRRM3, ERICH5, TRIM6, SLC8A1, SPNS2, PDCL3, PILRB, LONRF3, ACBD5, PKM, DNAJC14, HNRNPL, TMEM178B, DNM1, FRMD4A, PDGFB, RBM4, MFSD1, SLC35B2, ITGA7, ERRFI1, STMN1, PRPSAP2, TLR3, HDLBP, DNER, TNIP1, ATF7IP, DNAAF4, TMEM14B, MKS1, RALGAPB, NOL10, LRWD1, BACE2, ANTXR1, CHRNB1, DDAH1, BBX, PPP1R3E, HYOU1, MMP15, MCAM, AGK, TRIM3, MED12L, USP25, CCNI, GALE, DCAKD, PLA2G4A, CDK19, NFE2L1, ABCA5, KRT80, SLC35A2, MANBA, CAV1, PHLDB2, MAP4K4, ZNF32, EPHB2, EPS8, TSC1, GNE, FYCO1, KIFBP, RIDA, WDR33, DLG1, PEX11B, CNTRL, SSR1, ARMH3, SUPT20H, FKBP8, ZNF484, BABAM1, GNPTG, SYBU, H3C13, USE1, UBAP2L, RPS7, IMPDH1, PLD1, MID1, MARK2, MEGF6, ABCC9, INPP1, KIF21B, ZNF347, GPM6A, SKA2, TEDC2, SMARCA2, GMEB2, MAGEA2, COPZ1, HIBCH, NFKBIZ, FAM222B, CYB5R3, MLF2, MAGED2, HCLS1, ASIC1, E2F6, MICB, GTF2H1, ATRX, SPATA7, TMEM230, ZNF268, PTPRM, NME6, WAC, NEDD4L, TMBIM6, TAF9, ZNF573, MBD4, IP6K1, PRR14L, ZBTB38, RACK1, CRAMP1, ADCY7, ASNSD1, CPNE8, UBE2Q2, ZNF223, CXCL1, HPCAL1, DIS3L, PCED1A, BRF2, HADHB, ACO2, IGFBP4, RPL3, MELTF, SLC3A2, TPM1, VRK2, TPD52L2, UBE2L3, MXI1, ZFAND6, SLC38A6, MNX1, EVC, C1S, IQCB1, SAT1, CLDN1, UBE2F, TCTN3, ZNF544, SPINDOC, PIGN, MEPCE, IL1A, FIRRM, CPEB2, SAMD4A, CFAP119, STAU1, ZNF322, FAM167A, TPX2, RDH11, BCL2L12, ENO1, EFEMP1, HECTD1, PHKA1, WNT7B, CKB, STK25, GIMAP2, NUP88, ACAT2, RPS6KA2, FTH1, GNG11, RFC5, FZD8, ARSB, TMEM255A, MATR3, PAPOLA, SLC43A3, H2AC14, CDH4, MBD5, BLTP3B, EIF2A, BRD8, AP2B1, SSBP2, PRXL2A, VPS33A, ABLIM1, SLC25A39, GBP1, KXD1, COL8A1, NELL2, SYNE1, TSN, LAMTOR1, CCDC136, SERPINA1, FAAP20, CTCF, CPSF1, RADX, TMPRSS15, CYB5D2, XRCC3, FXR1, TACSTD2, MRPS12, GRB2, ACO1, CDC27, TENT5A, GAB2, CABIN1, CDA, NKIRAS2, CD63, METTL8, TRIQK, CHD7, SPRY2, ITGB3, MED24, RPP14, RNMT, CEP131, SRGAP2C, HEG1, REPS2, MBTD1, POLE2, TWNK, NIF3L1, ZNF410, ZNG1C, STK40, RTL10, ATXN7L3, RPS19, FGGY, PIP, SOCS1, ATP5F1A, SMN2, IL1RAP, MPP4, CAMK1, PFN2, ADAMTS6, CABLES1, KCNS3, TSNARE1, IL6, LGR4, CDK16, TLR2, CYP51A1, CUX1, GPAT3, RAPGEF2, DTNBP1, MGAM, NFKBIL1, SLX9, ZNF839, UBA52, PPP1R9A, THBS1, DDX60L, TSC22D3, SLC39A11, MIDEAS, HIC1, DHX30, CMTM7, ADAMTS9, PRNP, DERL2, RTN4R, LAMP3, SREBF2, TTLL4, RO60, ZEB1, USP36, FOXA2, POLR2J3, SDC4, RAP1GDS1, APPL1, ANKRD1, VPS26A, APLN, ZNF18, KEAP1, CBS, ATP7A, PDHX, KIF24, C18orf21, CDK17, DIAPH1, ZGLP1, SUMF2, INTS2, TNS3, MYO1B, ESRP2, IPO4, ACAP2, BBS5, DRC4, CDIPT, MAGEA1, PML, MCM2, RPLP0, DIAPH2, RAB9A, HAGHL, PTER, KLHL22, HJURP, CT45A10, RAB9B, CFAP300, REPS1, KRT18, CDK7, TNFRSF11B, THEM6, TOX2, ZNF559, STARD4, BABAM2, NRARP, COMMD6, STAG2, ADM2, ADAMTS2, XIAP, VRK3, BAZ1A, PPM1A, NAP1L3, KLF9, SHROOM3, CCDC77, KCTD1, HSD17B4, ACTG1, PODXL, SGK1, EXOSC10, SYTL2, CCDC82, RAPH1, VAMP2, EGFR, LIG4, P4HB, UGT2B7, PPT1, HSPA4, SLC16A1, STEAP2, TNNT1, PKMYT1, XDH, MSR1, SAMD15, SORT1, PKP2, MEF2A, PLEKHB2, UBE2D3, SAA1, RNF144B, LDLR, KCNN4, PCDHB8, KLHL5, NFKBIA, EXT1, CYTH2, LYRM1, ZC3H12B, CD40, CFAP36, PDE2A, PNPLA8, TBCE, FAM107B, MRPL15, HDAC6, LEPROT, MAZ, SCD, MAPK14, ZNF329, EIF4G1, IFT27, CELSR3, MAPKAP1, MAOA, STK32C, TEAD1, CACNB1, SFXN2, ZNF524, THAP3, SLC38A9, NUDT2, LPXN, SERPINB5, CLGN, BCOR, SMARCC1, TMEM53, PEX5, TCEAL1, LAMA4, ANGEL2, MAGEA2B, OXSR1, CFL1, FUCA1, HMGCR, PCBP2, HES6, ADARB1, MRPS33, CTBP2, SCARF1, EIF4B, CLEC11A, ARMCX2, FMNL1, FAR1, TMEM201, UCP2, HOXD1, PDLIM7, CXCL8, KCTD15, MSMO1, RPS2, HDAC8, C11orf68, CFL2, BRF1, IDS, EVI2B, STX18, RPS15A, PRMT2, PABPC4, RNF152, KLHDC10, KCTD17, DTX4, ENTPD6, SGSM2, AOPEP, ZNF202, IL1RAPL1, NME1-NME2, DDN, ITGAL, PSMD4, GALNT6, DUSP4, EZH1, SLC6A6, DDX3X, KLHDC1, TM4SF1, ELAC2, KIAA0586, MCTP2, TRPT1, SPRY1, SPP1, CREBRF, MATN2, DENND2A, KYNU, JPH2, RTN4, CHLSN, KRT19, MAGEH1, CA11, IFT25, AMD1, MBNL2, TMEM161B, SUMF1, PSMD14, CALM1, WSB2, APBB1, MRPL49, C2CD2, DAP3, NPHP1, RNF217, ZNF676, ZDHHC12, PPP1R12A, FGF13, VIPAS39, SLC29A1, TNIK, FAM149A, SRP9, CRIM1, ERGIC2, CAPZB, MRC2, RPS24, SLC38A7, CHST11, MIX23, ZNF365, CRACR2A, RPL13, SEC23B, CAPN1, AP5S1, VPS29, PPIL3, FDFT1, TDRD3, BIK, PSME3IP1, USP40, TPM3, KDM6B, CTNNB1, PELI2, CYFIP2, OFD1, SLC26A6, UPRT, ZNG1E, ITM2C, CAMKK2, ZNF836, GTPBP2, PYM1, RAB15, PPT2, TRAPPC2, PABIR2, QTRT2, ZNF768, RARA, FOS, SEMA3E, TUBA4A, SNX8, GPS1, POLB, GFOD2, ZNF92, ETV4, ZBTB37, RPS15, TTC7A, PITPNM1, SMAP1, IL11, RPN2, EPGN, ALS2CL, ROM1, ERCC2, RORA, ATF7, CAPN10, RALGDS, ARHGEF1, RAP1B, ZNF23, USO1, STOML1, MTSS1, MLF1, PDGFD, NUCB1, KARS1, TM9SF1, UBR2, PPP2R3A, AK4, EPHB1, SERGEF, ZNF3, ACTR3, CSF3, PARP11, PPP3CC, IDI1, SYNJ2BP, SLC1A3, ETS1, AUH, BDKRB2, PLXNB3, UBAP2, DNAJC21, PTGFRN, CRYZL1, TMED5, TRIM22, PCDHB12, ANXA8L1, STC1, NME4, FAM219B, THNSL1, ACOT2, OARD1, SHROOM2, PRR15, IER3, PRORP, TCEA3, NPRL3, NAT9, EEF1A2, OGFRL1, TGM2, COP1, CD151, ZNF704, RAB27B, NRF1, PARK7, ASAH1, CXCL2, MGA, COPS3, COQ7, PUF60, CDKN1A, EFNA1, C4orf33, GATAD2A, FEZ2, ALG13, PBX3, HYAL3, ADSL, RESF1, SNRPA1, DUSP1, DDX5, CENPP, SDR39U1, ARID5A, IMMP1L, SMC6, ITGB1

Column: 12943_2021_1369_MOESM2_ESM.xlsx-Sheet1-gene_name
Caption: transcriptomes of overexpressed KDM6A and KDM6A-knockdown T24 cells. The overexpression of KDM6A led to **1**  Additional file 2
Genes (1619): ANK2, OSBPL2, VEZT, REEP2, PITPNM2, STPG1, PML, ZMYND8, RO60, IKBKG, RNF144B, SLC38A2, SLC8B1, RACGAP1, TCEAL1, RAP1B, USP43, KANSL1, AMZ2, COP1, ZNF345, SP110, MREG, CSAG3, AOPEP, PTPN13, ZNF18, PIK3CB, EPHB1, PRDM10, PPARG, NAA38, PLD1, SLC41A3, SCP2, SEC14L1, UBE2F, IMPDH1, MAGED2, CPSF1, GFOD2, ZBTB38, ZNF687, MBOAT2, MICAL2, PRPS1, TNNT1, MORF4L1, CLGN, SUCLA2, CA11, TANK, COMMD6, REPS1, SLC35A2, RAB9A, ARHGEF16, SPINDOC, ARHGDIB, PCCB, MAPKAP1, DIAPH2, PPT2, ENOX2, CRACR2A, MAGEA12, PCBP4, PHTF2, TM4SF1, LACC1, ZNF143, PPP1R12B, DNER, PRNP, MIDEAS, CDK6, FUCA1, THNSL1, ITGB1, KAT6A, FXR1, PON2, CYRIB, AKR1C3, CDC25C, LYRM1, LAMA3, SLC38A7, SIN3B, S1PR5, ZNF704, PTBP3, NCKIPSD, MAGEA2B, DCAF5, PINX1, SMAP1, ALDH1A3, IFT25, RASEF, B9D1, GFM2, TRAPPC6A, PRMT2IP, ROM1, KLHL5, CADM1, VEPH1, PAX6, GALNT6, ATP6V0E1, SAA1, NFE2L3, TMEM63A, ZNF223, SPANXB1, PPIP5K1, METTL8, PDE4DIP, MCAM, UBE2Q2, ASPH, SYVN1, RAB15, DPP3, CKAP2, PSMD4, ABHD12, CCDC77, FILIP1L, DPH1, MEPCE, ALS2CL, HPCAL1, CROT, CTHRC1, SUPT7L, IQSEC2, CPE, ENTREP3, COLGALT1, RAB34, NUDT4, GALNT12, ZSCAN31, PEX5, BATF3, DDX60L, MGA, ULK2, APCDD1L, APPL1, TMEM67, THOC5, HJURP, DTWD1, RTN4R, PTPN3, PSMD14, MID1IP1, KIF21B, CIAPIN1, TRIP12, DNAJC27, HMGCS1, ZC4H2, TBC1D5, TMEM25, TGFBR2, MANBA, TEX2, SMARCA4, LAMB3, S100A6, DAP3, PLA2G4A, ROBO1, CBS, RAB39B, NCK1, BPHL, UBAP2L, FKBP8, SLC9B2, SUPT20H, SLX9, STARD3NL, NSMF, BRF2, ANKRD6, RPP14, XRCC3, CYB561A3, BDKRB2, KLF4, CILK1, TOX2, POC1B-GALNT4, LPIN1, GEMIN2, RNF34, SOCS2, C9orf72, TCOF1, MKNK2, RALGDS, FLNB, KIF14, AGL, CEP57L1, ZNF676, SYTL1, VWDE, LPXN, ATF5, PRSS35, MBNL2, THYN1, FXN, SETD6, CDK16, BRCC3, LAMA4, HYOU1, COPS3, ADIPOR1, H3C13, CDC45, TMEM201, SP140L, NPC1, FOXN3, STMN1, TEDC2, UGT2B7, SSR1, P2RY6, RTN4, SQOR, RPL17, SPA17, MFAP2, PMS1, KIAA0586, TGM2, ZNF768, NEK3, RAP1GDS1, TMEM170B, OXSR1, SPANXA1, RPL22, MID1, PITRM1, CAPZB, CSTF1, VPS13A, ATF7, PLEKHA1, ZMYM4, SOCS1, RPA4, H4C11, TENT5A, LPAR1, FANCL, RPS6KA3, ZNF544, BTNL9, ASIC1, CAMK2D, MATN2, FAM167A, FAAP20, PFN2, SEC23B, GOLGA2, PAPOLA, ARL4C, ZNF227, PACSIN3, FANCB, RAN, SH3BP4, TRIB2, NT5C3A, LCP1, SFXN2, BLOC1S6, GPC4, EXPH5, CALM1, PTPRM, PPT1, BABAM2, DSTYK, OTUB1, DIAPH1, RPS15A, POMK, MTSS1, MIB2, APPBP2, TBC1D31, LONRF1, TOX4, EPB41L2, BCL2L12, FBXO34, ZNG1A, XAGE1B, HNRNPM, PNPLA3, TBC1D19, ABCA1, UQCRB, EXOSC10, PDGFB, KCTD1, CCNC, FAM24B, KXD1, TNFRSF11B, EGR1, ZNF189, C4orf33, CCDC82, UQCC1, ETFRF1, CLTC, THBS2, C1RL, TAF9B, C1orf52, DSP, DDX5, SAMD15, MIF4GD, MKNK1, TLR2, STC1, TCEAL3, MACF1, HCLS1, TMSB4X, OCEL1, RFC5, FURIN, CDH4, CSF3, CC2D2A, TIPARP, DNAJC14, UCP2, NPHP1, NUP210, PEX11B, SOWAHB, DUSP1, SF3B1, KRT18, OCLN, HBEGF, ZNF84, ATP1A1, RPL31, CHRNB1, MLST8, MSH5, PCDHB8, SARM1, KIAA1191, ZBTB37, AP4B1, ENOPH1, DUSP5, EIF4B, IFT27, FAM76B, E2F6, TRIML2, GRB2, GOLT1B, ATP7A, ZNF322, ATP5F1A, DYRK1A, PUF60, ZNF114, TTC23, CTBP2, PPM1A, ARID5A, ERRFI1, DHRS7, BTC, TMPRSS15, NOL10, ARK2N, MACROH2A2, RNMT, MYL12B, CD164, ELMOD3, RUSC2, SH3YL1, SIRT5, ZNF28, CTNNB1, C11orf68, SPANXA2, ACTR3, TCF3, CNTRL, HDLBP, GABBR2, LIPA, CFAP119, ASB9, ZNF200, KIF24, DTL, PHF23, NXN, CPVL, TOM1L1, LAS1L, CCN1, ATE1, NME6, NBPF26, ACOT2, CASP7, FIRRM, SCD, H3-3B, TBP, COQ7, MELK, SPRY2, ZGLP1, TFPT, ASAH1, INAVA, BBS5, NCOR2, STIM2, PNRC1, RBPMS2, HNRNPUL1, CCDC18, KDM6A, THRB, ARHGEF1, ZNF81, USP40, WASHC5, INF2, OXSM, PDCD10, ANGPTL4, PTPRF, SMN1, ZNF185, AFF1, HECTD1, CEP70, FBF1, RMND1, UBR2, P4HB, CDC27, ATP6V1C1, ETV4, MCTP1, UBAP2, E2F8, ZSCAN26, NSMAF, PCDH1, MTHFSD, HNRNPL, SKA2, PSMC3, USP10, SERPINE1, UBQLN1, TMEM44, DTX3, PIGN, RPS6KA5, MRPL15, MYOF, URGCP, ACYP1, TLL2, F8A3, DENND2A, PIP, CERS2, MKS1, TBCE, ZNF23, ERICH5, NAA80, ALG3, PTK2B, MADD, CMIP, SLC26A6, DNM1, NEDD4L, DSN1, NEK6, AP5S1, RPS16, PLXNA2, KBTBD4, PRXL2A, FAM222B, LIMS1, BAG6, CABIN1, KCTD17, APOBEC3B, OFD1, CD40, METTL18, RPS15, OSER1, SIRPB1, AURKA, NMNAT2, FAM110A, SLC6A6, RHOT2, RPS24, ADCY7, GPC1, RPLP0, SOD2, ARMH3, RIDA, R3HCC1L, PTPN2, CIRBP, CENPH, MEMO1, MAPKAPK3, BAZ1A, CACNB1, RORA, SLC7A6, AP2S1, MGRN1, PCDHGA4, FDFT1, ANKRD1, LIN54, PSME3IP1, MRPL49, TMEM178B, NUP88, TSPAN31, POLR1D, TGFA, AP4M1, IL1RAPL1, LIPT1, KLF6, COCH, KARS1, PDLIM5, USO1, HACD3, GPM6A, GTPBP2, RUBCN, CLASP2, PARP11, MEF2A, GNE, NOL8, MIER1, ZNF92, STK25, SGK1, ATM, INSIG1, PSEN1, CYFIP2, THBS1, GNAL, SNAP47, PDCL3, DHDDS, SCFD2, IGFBP4, UPRT, CABLES1, DDX39B, INPP1, ERCC1, CCDC136, CMTM8, GHDC, CLK2, FN1, CHLSN, COL7A1, LGR4, IL6, PSG4, WSB2, CETN3, SLC43A2, CRELD1, TRPT1, HIC1, SPATA7, ARFGAP1, SIRT1, MYEOV, ZNF138, PRR14L, RGS3, PIGO, PPP1R12A, TBL1X, RNF24, BAIAP2, ZNF573, LMO7, MT2A, STX18, KLF7, MBD5, UBC, TAF12, VPS13D, POLE2, WIPI1, BBX, ALDH3A2, SDF4, CREBRF, PDHX, PPP1R26, NUMB, SHANK3, TPX2, MAP4K4, SLC2A11, CCNI, NREP, AKR1C1, SLC3A2, KLHL22, NRF1, TRIM6, KRT80, EIF3L, CMTM7, ZFHX4, MARK2, TMUB1, IL1RAP, COMMD7, EPRS1, CD151, TM9SF1, ARFGAP2, TSC22D3, SH3TC1, ATF3, PSIP1, TLE4, FGF13, TPD52L2, GLIPR1, DHCR24, HAGHL, AP4E1, TLN2, SRGAP2C, MYO9A, POMT1, VPS29, AP3M2, ZNF365, ARSB, DDX27, ATP6AP2, GBP2, CPEB2, CXCL5, ADAMTS6, CHST3, NUAK2, PELI2, GLT8D2, TANC2, HIBCH, UBE2D3, BRCA1, PXYLP1, TMEM53, TMEM161B, GLE1, CAPN10, DCAKD, HDAC6, WWTR1, ZNF716, PKMYT1, CHD7, PMP22, DDX3X, GPRC5A, ADSL, MIEF2, RABGAP1L, ACSS1, ZNF419, INTS2, REPIN1, SSH1, TNS2, PICK1, ZNF160, TMED5, LRFN4, PGGHG, DUSP14, MZT2B, PRMT2, IL31RA, POLR2J3, VCF2, NDUFS5, PITPNM1, TRPS1, AGPAT1, S100A3, TXNRD1, ATF7IP, ENPP4, EZH1, SPTLC2, KIFC3, SERPINA1, ATG101, ABHD18, GRK5, TSPAN4, COX6C, TC2N, NUP160, ACO1, ACAP2, RTL10, HADHB, ZNF347, HGD, ABCA5, NELL2, CSNK1E, WNT7A, TTC7A, TMEM184B, SLC38A6, NFE2L1, PKM, SLC1A1, ZNF148, UBE2L3, BTBD2, PSRC1, SGSM2, PDE8A, ZYX, THEM6, MAGEA1, SAMD4A, CXCL8, BAMBI, CHPF2, STAU1, SPNS2, RPS14, ERGIC2, IMP4, MMP15, IL13RA2, UCN2, ARID4B, WNT7B, MRPL51, PRMT1, HEY1, DAZAP2, TACSTD2, TBC1D17, PSME3, OSGEPL1, UBB, MEGF6, DTX4, CFAP298, GTF2IRD1, RPL13, SLC44A5, TUBA4A, TGFBR3L, FGGY, LRIG1, TCF7L2, TACC1, GABARAP, ARMCX2, PABPC4, LDLR, SDR39U1, JUND, KYNU, ZNF320, PPP3CC, HIVEP2, CSRNP1, RPN2, SMARCC1, EIPR1, ABCB1, SERPINB2, KAT8, ANXA8, DOK1, CDK2AP1, CDK17, EEF1A1, FADS2, HIPK1, FRMD3, CRIM1, KRT19, PDE7A, MAP2K6, IGFN1, RCC1, ALG13, TANGO2, FZD8, ARFGEF3, FBXO21, TCF4, NHEJ1, PRDM15, EVI2B, PJA1, RNF152, DHX36, TMEM123, RAB27B, COX7A2, RPL34, RADX, ZNF790, IL1A, ANTXR1, TMEM255A, ZNF341, ADAMTS2, AURKAIP1, BABAM1, SELENOF, FAM111A, PRPSAP2, ENTPD6, EFEMP1, DTNBP1, LGALS8, ERCC2, SERGEF, ITPKB, NXPH4, TFDP2, EPAS1, COL17A1, NUCB1, GATA6, ADAMTS9, WDR33, PGAP2, AQP11, ABLIM1, RGS4, DEDD, TMEM230, ZDHHC16, SHROOM3, ITPRIP, TSPO, APLN, AP1S1, ZNF3, OSBP2, ELF4, SYBU, TRIM3, PPIE, HHAT, SYNJ2BP, MRC2, LEPROT, SLC1A3, CEP170, PLEKHB2, FAR1, ANK3, VAMP2, MAGEB2, ZFAND6, CENPP, ZDHHC12, C3orf18, CNDP2, ATRX, MNX1, CAST, H4C14, UBL7, MSMO1, SLC43A3, SNX2, UBA52, ACVR1C, GBP1, ASXL1, TRMT1L, ATP13A3, SLC16A1, RRBP1, EEF1A2, KCTD15, RHOC, CHEK2, ERI3, SSR2, PRELID3A, RPL6, ZNG1E, SORL1, SLC9A6, TMEM71, UBE3B, SCMH1, GSE1, MED12L, IFIT3, SORT1, STAG2, SMAD2, KIAA0040, ZNF559, JUNB, HEXIM1, SLC38A9, BRD1, APBB1, AMD1, PFKFB3, NARF, SYPL1, PGF, SYTL2, TMEM14B, ALOX5AP, TEAD1, SQLE, BTG1, SLC29A1, OSBPL6, ARMCX6, RHBDL2, BLTP3B, ZNF32, CNOT4, ZFX, FRK, ZNF415, JKAMP, TNIK, SUMO1, PIK3CG, VPS33A, FHL1, ZNF800, DNAJC12, USP36, PODXL, TMEM214, RPS2, CAV1, KDM2B, ESM1, MELTF, PMAIP1, MAOA, FNBP1, GJB3, TCEA3, MIA2, ASPHD1, LDHA, PTGFRN, PHF3, NDST1, CHMP4A, F2RL1, C2CD2, CXCL1, DIS3L, MCTP2, DHCR7, ZNF484, CCL20, SAMD9, RAB9B, SUMF2, HK2, SPP1, YWHAQ, BIRC3, LRWD1, EIF3E, NAT9, KCNN4, CTNND1, SDC2, CKB, NKIRAS2, FRRS1, RBCK1, KISS1, PKP2, TMEM175, GNG11, SGO1, IMMP1L, CT45A10, FOS, CAP1, TSNARE1, POLA2, TNFSF9, MICB, CARNMT1, S1PR2, CDIPT, PRKACB, LRRFIP1, CYP51A1, IP6K1, PMEPA1, TDRD3, ZNF524, PCGF5, ATP2C1, NDUFA10, SPRY1, TCTN3, AP2B1, PDGFD, TNS3, PCCA, PPP1R3E, INTS9, ENO1, MYO1C, SLC17A9, GNAI2, PTPRJ, ADAM22, SPINT1, ZNF211, DPYSL3, LAMTOR1, C3, SMN2, ERAP2, SCARB2, SLC4A3, CTSL, PYM1, PLD3, EPS8, MPP4, SPINT2, H2AC14, EFNA1, H4C2, CDA, GIMAP2, HMGCR, RRAS2, HSPA4, ETS1, H4C15, CLCN4, CYB5B, SH3RF3, TPM3, DNAJB6, KCNK3, MICU1, ARL16, TAF9, FAM149A, RAB40C, VRK3, PLXNB3, RAD52, CRAMP1, GCNT1, SPAST, MMRN2, C1R, FANCI, STARD4, TRIM22, RHOBTB1, FTH1, ZC3H6, GPS1, TMEM116, ZNF780A, TSEN34, IDI1, LIMA1, CAPG, SMC6, CDKN1A, CRYZL1, RPL3, PPWD1, PBX3, PPP1R15A, MOB3B, TGIF2, BCL2L2, PTPRE, CYTH2, MGLL, AFAP1, PNPLA8, HSD17B4, PDLIM7, IL11, ADGRG1, NAP1L3, NRG1, ALMS1, USE1, MSRB3, SLC12A4, KLHDC10, CTSB, CYB5R3, CEP131, GPRASP3, CFAP300, ZNF581, PLEKHM2, ATG13, PARK7, NME1-NME2, CDCA7L, RESF1, CELSR3, CDK7, VPS26A, EREG, MSANTD4, ARPC4, CUX1, SAT1, ZNF433, PRTFDC1, GLRX, ZNF205, STEAP2, SYMPK, ASB8, FOXJ3, ZNF836, ZNF202, GAB2, REPS2, ZNF772, AK4, DRC4, CLDN1, POLL, MAZ, TTC7B, ATP8A2, STX6, NF2, HAGH, ADARB1, LIG4, APEX1, NME4, EIF4G1, VRK2, MGAM, DEF8, TNIP1, ZNF429, CDIN1, SNX8, MAGEA2, RPL23A, RBM4, ABCC9, TMEM39A, S100A4, NFKBIZ, DUSP4, TYMP, CCN2, ACO2, PES1, PCED1A, PIMREG, UBE2G2, SMPDL3B, NAPB, CCDC88A, STK40, SERINC2, ITGB3, MAP2K7, SMARCAL1, KIAA1217, PCGF2, POC1A, DNM1L, MAP7D3, PTER, PXN, ATXN7L3, AGK, MAL2, SLC25A39, ZEB1, CTSS, IGSF8, EPHB2, TRIM16, ZFP36, CD63, ACTG1, SPC24, ACBD5, TGIF1, FOXA2, BACE2, ST7, EDIL3, SH3D19, STC2, ITGAL, IQCB1, HYAL3, RNF217, SREBF2, MUTYH, PTK2, ARAP3, EXT1, CXCL2, TRIQK, ADGRL2, CYP2R1, DHX30, FRMD4A, DDN, EOLA2, DNAJC21, ZDHHC3, SRRM3, SRP9, PTPN1, MED24, EPGN, BRF1, SMARCA2, LRRC8A, RMP64, MAPK8IP2, ARPC2, TAF1C, ERI2, NPRL3, TMBIM6, FAM219B, HEG1, ZNF268, ATXN2, GPANK1, CHST11, C1S, TTLL4, IDS, SDC4, DCAF13, TCN2, RPL28, ACAT2, CHST15, PCBP2, DDAH1, DPF2, RDH11, TRMT2A, RGL1, NIF3L1, AKAP1, TWNK, KLHL28, EVC, JPH2, IER3, ZNF329, IFI16, CYB561, HAPLN3, TRAPPC2, MT1E, IST1, GALE, DYSF, TBC1D9B, MME, MATR3, PRR15, GMEB2, EGFR, SPANXD, SUMF1, CALHM5, NEDD1, HES6, CLMP, TNF, CYB5D2, ANXA8L1, MRPS33, MBD4, CLMB, CALD1, ANGEL2, PARD6B, SLC35B2, ATP5MC1, TMA16, GOLIM4, RPS19, DIP2A, RALGAPB, TSN, MALL, NRARP, KDM6B, USP25, APH1A, BHLHE40, MLF2, CSAG1, RCBTB2, MRPS12, LAMP3, ZC3H12B, QTRT2, PRMT3, SLC8A1, PRORP, CCT7, FOSB, RPS7, VPS45, PDE5A, SNRPA1, INHBA, ADAM8, CDKN3, DST, METTL23, STK32C, NPY1R, SH2D3A, ESRP2, RUSC1, KIFBP, CDK19, ANAPC11, NR4A2, IFFO2, WDR20, SNU13, STOML1, MYO1B, PDE2A, TRIB1, ZNF410, HMGN1, PTPRK, MXI1, GNPTG, BCAT2, SEMA3E, DENND3, DAG1, CFL1, SYNE1, PISD, RARA, QKI, CPED1, SH2D4A, DLG1, FAM171B, VDAC2, MTIF3, NFKBIL1, ZNF142, MST1R, EPS15L1, ALKBH6, ALDH5A1, KHDRBS3, XAGE1A, OSCAR, JUP, PHKA1, GATAD2A, MFSD1, ITGA7, FYCO1, JMJD8, DBNDD2, FEZ2, HNRNPC, VIPAS39, BCOR, AUH, KEAP1, PARPBP, STEAP1B, DERL2, WDR1, FAM110C, CRACR2B, COL8A1, ARL4A, CD70, PABIR2, EZR, ARHGAP45, GPAT3, IQCJ-SCHIP1, MERTK, PPP1R9A, ZNF133, BRD8, TSC1, RAPGEF5, PNPLA6, FAR2, ACY1, KLHDC1, CSDE1, THAP3, FAM111B, SYNPO, XPO1, CDH24, FBLN1, FAM107B, PAM, DNAAF4, ARMC5, ITM2C, SSBP2, CNBP, C2orf15, SPATS2, ASNSD1, EEA1, SLCO4A1, WAC, UVRAG, POLB, FBXW11, EPCAM, PPP2R3A, XDH, COL13A1, ELAC2, RAPH1, CFAP36, PHLDB2, KCNS3, COPZ1, RPS6KA2, EVA1A, CLEC11A, CLTA, EIF2A, TAGLN2, C18orf21, ALDH6A1, PILRB, SENP7, CAPN1, GTF2H1, MAGEA3, MAPK14, PPIL3, MIX23, TPM1, ATOSB, PPFIA1, SLPI, MSR1, STT3A, BIK, PCDHB13, EDN1, SGMS2, TNRC6B, SLC67A1, PCDHB12, PATZ1, HOXD1, SCARF1, MFSD8, NFKBIA, MCM2, CCDC88C, MYBL2, KLF9, JPH1, SLK, MBTD1, FGFBP1, OGFRL1, IPO4, TMPO, GABARAPL1, FKBP1A, CTCF, OARD1, CXXC5, MT1F, RACK1, EIF2AK3, SLC39A11, P2RY2, MAGEH1, ZNF839, CELF1, ST6GAL1, LONRF3, ADM2, MARK3, NUDT2, MCFD2, RAPGEF2, MEIS2, XIAP, CALCOCO2, FMNL1, SLC2A1, GIPC1, TERF1, SLC2A10, SERPINB5, RABGEF1, SHROOM2, SYS1, CAMKK2, PHLDB1, MICAL3, ZNF761, RBM6, FLNA, SCARB1, TLR3, STYK1, GOLGA4, CPNE8, FAM161A, ABLIM3, OS9, ARMC10, IER2, SCARA3, SLC39A14, MYRF, SLC25A14, SPHK1, DNM2, NFYC, CFL2, CAMK1, HDAC8, MLF1
